Paper: PMC11387174
Gene lists read by software from the paper's tables and supplementary files (Rummagene). Names were converted to human gene symbols, whatever the organism studied; row order is not kept.

Column: DataSheet2.XLSX-METTL1-Supplementary_Table_S2_The_positive_and_negative_datasets_for_each_m7G_regulator
Genes (161): ADRM1, ADSL, ALDH3A2, ALKBH5, ANP32A, APP, ARF1, ARL6IP4, ATP5F1B, ATP5F1E, ATP5MC3, BCLAF1, BEST1, BIRC5, BOLA2, CALU, CBS, CCDC34, CCNI, CCT3, CCT6A, CFL1, CHCHD2, CHCHD3, CKB, CLTC, COX4I1, COX6A1, CS, CTNNB1, DDOST, DHCR24, DHX9, DNMT1, DSE, ECE1, EEF1A1, EEF2, EIF3H, EIF4A1, EIF4G2, EIF5A, EMD, ENO1, ERF, FAU, FIS1, FLNA, FTL, G6PD, GABARAP, GAPDH, GEMIN4, GNAS, GNB1, GNB2, GNS, GRSF1, H1-10, HCFC1R1, HMGA1, HNRNPK, HSP90AA1, HSP90AB1, HSPA5, HSPD1, HSPE1, IFRD2, ILF3, IMPDH2, ITM2B, KRT7, METTL1, MORF4L2, MRFAP1, MRPL55, MTDH, MYDGF, NAXE, NFATC2IP, NHP2, NME1, NME1-NME2, NPM1, NRAS, NT5C3B, P4HB, PABPC1, PAIP2, PCBP1, PCBP2, PCNA, PDIA6, PFN1, PGAM1, PINK1, PIP5K1A, PLEC, POLR2E, PPP2R1A, PRDX2, PRDX6, PRPF19, PSAP, PSMD8, PTPA, QTRT1, RACK1, RAD23B, RBM3, RNF167, RNF26, RPL10A, RPL12, RPL13, RPL13A, RPL15, RPL37, RPL4, RPL8, RPLP1, RPN1, RPS15, RPS2, RPS23, RPS27A, RPS3, RPS6, RPS8, S100A6, SCD, SEC61A1, SEPTIN2, SH3BGRL3, SLC2A4RG, SLC3A2, SLC7A5, SNRPB, SNRPD2, SNU13, SRP9, SRRM2, SRSF2, SRSF7, TARS1, TMEM9, TMSB4X, TPM2, TPT1, TRAP1, TRIM28, TSC22D1, TUBA1A, TUBA1B, TUBA1C, TUBB4B, TXNRD1, UBE2C, UBE2M, UBE2R2, UBQLN1

Column: DataSheet2.XLSX-WDR4-WDR4
Genes (324): ADAM11, ADCY10, ADIPOR1, ADRM1, ALKBH5, ANKRD11, ANP32A, ANP32B, APC, APP, ARF1, ASB7, ATF4, ATF5, ATG4B, ATP6V0B, ATP6V0E1, AURKA, AUTS2, B4GALT1, BAZ1B, BCAS2, BCAT2, BCCIP, BLZF1, BMS1, BOLA2, BORA, BRI3BP, C2CD3, CALR, CALU, CAPNS1, CCDC124, CCT3, CCT6A, CD164, CD44, CDC20, CDC42EP1, CDC50A, CDC5L, CDKN1B, CENPF, CENPK, CERCAM, CHCHD3, CHD6, CHMP4B, CIB1, CLK1, CLPB, COL5A1, COLGALT1, COPA, COPB1, COPE, COX18, CREB1, CREBZF, CSTF2T, CTC1, CTDSPL2, CTNNB1, CTTNBP2NL, CUL4B, DCTN2, DDIT4, DDX50, DFFA, DHCR24, DKC1, DNAH1, DNAJC21, DNTTIP2, DOT1L, DPH7, DSP, DYNLL1, EBNA1BP2, ECPAS, EED, EHD4, EIF3A, EIF3B, EIF4A1, EIF5A, EMD, EME1, EMG1, ENO1, EPN1, ESS2, FAM193B, FAM32A, FANCL, FLT4, FOXM1, FRAS1, FYN, GABARAP, GALNT13, GDI2, GLO1, GNB2, GNL3, GOLGA4, GOLM2, GRIPAP1, GTF3C5, GTPBP1, H2AZ1, H3-3B, HDAC1, HIPK1, HMGA1, HMGB2, HMMR, HNRNPD, HNRNPH3, HNRNPU, HOXD9, HP1BP3, HSP90AA1, HSP90AB1, HSPA4, HSPA8, ILF3, IMPDH2, INTS7, IRGM, JARID2, KAT2A, KCND1, KLHL11, KMT2C, LDHA, LDLRAD3, LGALS1, LIMCH1, LMNA, LRRC42, LRRC59, LTV1, LUZP1, MAP2K2, MAPK1IP1L, MAPK8IP3, MAT2A, MCM4, MCM7, METTL18, MEX3B, MIEN1, MKI67, MKNK2, MLLT3, MORF4L2, MUC16, MYC, MYH10, MYL6, NAA15, NCOR1, NDUFB11, NEO1, NFATC3, NFIX, NFKBID, NHERF1, NME1, NME1-NME2, NONO, NOP56, NPM1, NR1H2, NRBP1, NRP1, NSUN2, NUCB1, NUDC, NUP205, OGT, PA2G4, PACS1, PAF1, PAPOLA, PAQR4, PAXIP1, PCBD2, PCBP1, PHGDH, PHIP, PHPT1, PIF1, PLCD4, PNISR, PNMA1, POLR3A, POLR3D, PPIG, PRCC, PRPF38B, PRRC2C, PRUNE1, PSMA7, PSMC2, PSMC3, PSMD7, PSME3, PSME4, PTBP1, PTPN18, PTTG1, RAB2A, RBM5, RCC1, REST, RIC1, RIC8A, RNF167, RNF34, RPL10, RPL11, RPL13, RPL13A, RPL23, RPL37, RPL4, RPP25L, RPS24, RPS27A, RPS3, RPS5, RPS6, RPS8, RRAGB, RRAS2, RRP1, RRP12, RUSF1, RUVBL2, SARS1, SCML1, SDF4, SEC24B, SF3A1, SF3A3, SGO2, SIX4, SKP1, SLC16A3, SLC1A3, SLC1A5, SLC24A1, SLC3A2, SLC4A2, SLC61A1, SLC7A5, SLIT2, SMARCC1, SMC1A, SMG9, SNRNP70, SNRPB, SOS1, SPECC1L, SRRM1, SRRM2, SRSF1, SRSF11, SRSF2, SRSF3, SRSF6, SRSF7, SSRP1, STC2, SUDS3, SUPT16H, SYMPK, TAF7, TARS1, TFAM, TGFBI, THAP7, TIMM17A, TMEM11, TMEM248, TMPO, TMSB10, TNFAIP1, TOP2A, TPD52, TPI1, TRIO, TRPC1, TRPC4AP, TSC22D1, TSFM, TUBA1B, TUBA1C, UBC, UBE2C, UBE2D3, UBE2M, UBE2Q1, UBE2R2, UBN1, UGGT1, USP47, UTP11, VEGFA, VEZT, WDR37, WDR70, WIZ, YLPM1, YWHAZ, ZFP64, ZMYM2, ZNF12, ZNF184, ZNF280C, ZNF444

Column: DataSheet2.XLSX-QKI5-QKI5
Genes (1063): AARS1, ABCG2, ABHD17C, ABHD4, ACADVL, ACAT2, ACIN1, ACP1, ACTR3C, ACVR2A, ADAR, ADCY7, ADH5, ADORA2A, AEN, AGAP1, AGO2, AGPAT3, AGRN, AIF1L, AIMP2, AK4, AKAP1, AKAP8, AKIRIN1, AKR1C2, ALDH3A2, ALDOA, ALG11, AMMECR1L, AMZ2, ANKFY1, ANKH, ANKRD11, ANKRD13B, ANKRD40, ANKRD52, ANKRD6, ANKZF1, ANP32A, ANP32B, ANXA11, AP1G1, AP2B1, AP3B1, AP3D1, APEX1, APP, APPL1, ARF3, ARF6, ARFGAP1, ARFGEF2, ARGLU1, ARHGAP26, ARHGEF10L, ARID1A, ARID2, ARL4A, ARL5A, ARL5B, ARL6IP4, ARPP19, ASB7, ASH1L, ASPH, ASXL1, ASXL2, ATAD3A, ATF4, ATF7IP2, ATP1B1, ATP2A2, ATP5F1A, ATP5F1C, ATP6V1A, AVPI1, B4GALNT1, B4GALT1, B4GALT2, BAG1, BARD1, BAZ2A, BCCIP, BCL2L13, BCL2L2-PABPN1, BCLAF1, BCOR, BICD2, BMP4, BOD1L1, BOLA2, BPTF, BRAP, BRD7, BRK1, BTAF1, BUB3, BZW1, C19orf12, C1GALT1, C1QTNF1, C1QTNF6, C1QTNF7, C1orf198, C1orf52, C2CD2, C3orf70, C5, C9orf85, CA5B, CABIN1, CACTIN, CALM1, CALR, CALU, CAP1, CAPN15, CAPNS1, CAPRIN1, CAPZB, CARNMT1, CASKIN1, CASKIN2, CASP10, CBL, CBS, CBX1, CCAR1, CCDC152, CCDC34, CCDC69, CCDC88A, CCNB1IP1, CCNDBP1, CCNL2, CCNYL1, CCSER2, CD164, CD59, CD68, CD9, CDC123, CDC42BPA, CDC42EP1, CDC42EP4, CDC42SE1, CDK12, CDK2, CDK8, CDKAL1, CDKN1B, CDKN2C, CDON, CDV3, CEACAM1, CEBPG, CELF1, CELSR2, CEMIP2, CENPC, CEP164, CEP95, CFAP20DC, CFL1, CFLAR, CHCHD3, CHD1L, CHD3, CHD6, CHLSN, CHML, CHST3, CHTF18, CHTOP, CHURC1-FNTB, CLASP1, CLASP2, CLCN3, CLDN15, CLEC2D, CLGN, CMBL, CMTM4, CNBP, CNOT1, COBLL1, COL18A1, COL27A1, COMT, COPA, CORO1C, COX15, CPNE1, CPSF2, CPSF6, CREBBP, CRIPTO, CRTAP, CRYBG3, CS, CSDE1, CSNK1G1, CTC1, CTDNEP1, CTNNA1, CTR9, CTTN, CUX1, CWC15, CXCL16, CXXC1, CXXC5, CYB5R3, CYP20A1, DAB2, DAB2IP, DAGLA, DAZAP1, DBI, DBN1, DCAF16, DCAF8, DCBLD2, DCLRE1C, DCTN5, DDX3Y, DDX42, DDX46, DDX51, DEGS1, DESI1, DGKD, DGKK, DHCR24, DHRS2, DIAPH3, DIMT1, DIPK2A, DMXL2, DNAH17, DNAJB14, DNAJB6, DNAJC16, DNMT3A, DNPH1, DOP1A, DPP8, DPY19L3, DROSHA, DSE, DSG2, DSP, DSTN, DTNA, DTX3L, DVL1, DVL3, DYNC1H1, DYNLT3, E2F3, E2F5, EBPL, ECHDC1, EDA, EDEM3, EEA1, EEF1A1, EEF1AKMT2, EEF1E1, EEF2, EFHD2, EIF1B, EIF2AK1, EIF2S2, EIF3A, EIF4A1, EIF4B, EIF4G1, EIF4G2, EIF4G3, EIF4H, ELF2, ELOVL5, EMC8, EML6, ENAH, ENDOG, ENO3, ENTPD1, EPB41L5, EPG5, EPN1, ERBIN, ERC1, ERH, ERP29, ESCO1, ETFA, ETV6, EVI5, EXOC3, F2RL1, FADS1, FAF2, FAM120A, FAM135A, FAM194C, FAM228B, FBRS, FBXL3, FBXO31, FBXO41, FBXW2, FERMT1, FGFRL1, FKBP1A, FLNA, FLNB, FMR1, FN1, FNBP1, FNBP1L, FOXC1, FOXN3, FPGT, FRAS1, FSAF1, FSBP, FSCN1, FTL, FTO, FTSJ3, FUBP1, FUS, FYB2, G3BP1, G3BP2, GALNT2, GAS2L3, GATD1, GCC2, GCLC, GCN1, GDE1, GDI1, GDI2, GDPD5, GFM1, GID4, GLS, GLYCTK, GMPPA, GMPPB, GNAI2, GNAS, GNB1, GNE, GNL2, GNL3, GNPTG, GOLGA8A, GOLM1, GOLPH3, GOSR2, GPATCH2L, GPBP1, GPR35, GPR68, GPT2, GRAMD1A, GRN, GSAP, GSPT1, GTF2IRD1, GTPBP10, GTPBP4, GYG1, H3-3B, HACE1, HADHA, HAX1, HDAC1, HDDC2, HEATR1, HECTD1, HELZ2, HEXIM1, HGS, HIBADH, HIPK2, HIVEP1, HMG20A, HMG20B, HMGA1, HMGA2, HMGB2, HNRNPA1, HNRNPA2B1, HNRNPAB, HNRNPC, HNRNPDL, HNRNPH3, HNRNPK, HNRNPU, HNRNPUL1, HNRNPUL2, HP1BP3, HSD17B4, HSD17B7, HSP90B1, HSPD1, HSPE1, HUWE1, ICMT, IGF1R, IGF2, IGF2BP2, ILF2, ILF3, INCENP, INO80B, IPO5, IPO9, IRS1, IST1, ITGA2, ITGB1BP1, ITM2B, ITPRIPL2, JAG1, JAM3, JOSD1, JUND, KANK1, KANSL1L, KAZN, KCTD15, KCTD20, KDM4B, KDM5B, KIAA1217, KIAA1549, KIAA1671, KIDINS220, KIF11, KIF13A, KIF1C, KIF23, KIF3A, KIZ, KLF16, KLF3, KLF9, KLHDC2, KLHDC4, KMT2C, KPNA2, KPNA6, KPNB1, LAMA5, LARP4B, LASP1, LATS2, LCOR, LGR5, LITAF, LIX1L, LMO4, LMTK2, LPIN1, LPP, LRBA, LRP10, LRRC42, LRRC58, LRRC61, LTBR, LUC7L, LUC7L3, LUZP1, MACF1, MAGI1, MAGI3, MAP3K11, MAPK8IP3, MASTL, MAT2A, MBNL1, MBNL2, MBNL3, MCM2, MCM3AP, MCM4, MCM9, MCTS1, MED1, MED13, MED13L, MED23, MED26, METTL21A, MFSD11, MGA, MGAT1, MIA3, MICAL1, MICAL3, MICALL1, MIDEAS, MINDY2, MISO1, MKI67, MLANA, MLF2, MMACHC, MMADHC, MMP24-AS1-EDEM2, MMP25, MORF4L2, MPHOSPH9, MPRIP, MRFAP1, MRPS25, MSI2, MTA1, MTCH1, MTG1, MTNAP1, MTSS2, MTX3, MXD3, MYBL2, MYH9, MYL12A, MYO10, MYRF, MZT2B, N4BP2, NAA15, NAA50, NAA60, NACA, NACA2, NADK, NAF1, NAPB, NASP, NCOA3, NCOR1, NCOR2, NCR3LG1, NDC1, NDUFA2, NDUFAF6, NDUFB8, NEDD1, NEDD9, NEK6, NF2, NFATC2IP, NFIX, NFRKB, NFS1, NFX1, NHSL3, NIP7, NIPA2, NISCH, NKD1, NME4, NOL4L, NOL7, NOL9, NOLC1, NONO, NOP53, NOP56, NOS1AP, NOTCH2, NPC1, NQO1, NR1H2, NR2F1, NRDC, NRF1, NSD2, NSD3, NSMAF, NSUN2, NUAK1, NUCLEOLIN, NUDC, NUDT16, NUFIP2, NUMA1, OAZ1, ODR4, OGT, OLA1, ONECUT2, OSBPL10, OSBPL3, OSTC, OTUD4, OTUD7B, OTX1, OXSR1, P4HB, PABPC1, PALS1, PAN3, PAPOLA, PARS2, PATJ, PAWR, PCBD2, PCBP1, PCBP2, PCF11, PCGF3, PCNX1, PCYOX1, PCYT1A, PDAP1, PDE4DIP, PDXK, PEAK1, PEDS1-UBE2V1, PEG10, PEG3, PEX10, PGAM1, PHACTR4, PHETA1, PHF21A, PHF5A, PHGDH, PHLDB1, PHLPP1, PIEZO1, PIK3C2A, PINK1, PIP4K2A, PKP4, PLCD4, PLEC, PLEKHA5, PLEKHB2, PLEKHH2, PLPP6, PLRG1, PLXNB1, PNPLA6, POFUT3, POLE3, POLH, POLR1A, POLR1B, PON2, POTEE, PPARGC1A, PPIA, PPIB, PPIF, PPIG, PPIL1, PPL, PPP1R15B, PPP1R35, PPP1R9A, PPP6R2, PRKAA1, PRKCSH, PRKDC, PRR11, PRRC1, PRRC2C, PRUNE1, PSAT1, PTBP1, PTGES2, PTMA, PTMS, PTP4A1, PTPN11, PTPN18, PTPRF, PTTG1IP, PUS1, PYCR2, QKI, QSER1, QSOX2, RAB11FIP4, RAB23, RAB3B, RAB5A, RAB5C, RABEP1, RABL6, RAC1, RAD52, RAI14, RALGAPA2, RALGAPB, RANGAP1, RAP2A, RAPH1, RASGRP1, RBCK1, RBM25, RBM3, RBM33, RBM39, RBM5, RC3H1, RCBTB1, RCC1, RCOR1, RDX, RELCH, REST, RETREG2, REXO1, REXO2, RHNO1, RHOB, RIC8B, RILPL1, RIMOC1, RMDN1, RMND5A, RNASEH1, RNF139, RNF167, RNF169, RNF213, RNF26, RNF40, RNMT, ROMO1, RPL10, RPL17, RPL18, RPL22, RPL28, RPL4, RPL7, RPLP1, RPRD2, RPS12, RPS24, RPS4X, RPS6KA3, RPS8, RPSA, RPSA2, RRM1, RRP1, RSL24D1, RTN3, RUBCN, RUSF1, RXRA, S100A11, SAFB, SAMD1, SAMD4A, SAMD4B, SBF1, SBNO1, SCD, SCN8A, SCRN3, SEC13, SEC61A1, SEC63, SELENOK, SEPHS1, SEPTIN2, SERBP1, SET, SETD5, SF3B3, SFPQ, SFXN1, SFXN2, SH2B3, SH3BGRL3, SH3BP5, SH3PXD2A, SH3PXD2B, SHLD3, SHTN1, SIK2, SIN3A, SIPA1L3, SIVA1, SKI, SKP2, SLAIN2, SLC10A7, SLC12A6, SLC16A3, SLC17A9, SLC1A4, SLC25A36, SLC25A46, SLC2A1, SLC2A4RG, SLC30A6, SLC31A1, SLC38A1, SLC38A10, SLC46A1, SLC49A4, SLC6A11, SLC6A6, SLC7A11, SLC7A5, SLC9A8, SLX4IP, SMARCC1, SMARCE1, SMC1A, SMG1, SMOC1, SMURF2, SNN, SNRNP70, SNX1, SNX25, SNX3, SORD, SOS1, SOWAHC, SPAG9, SPATS2L, SPECC1L, SPIN1, SPMIP3, SPRED2, SPTAN1, SPTBN1, SRCAP, SREBF2, SREK1, SRP9, SRRM2, SRRT, SRSF1, SRSF11, SRSF3, SRSF4, SRSF6, SSBP3, SSR1, ST7, STARD7, STC2, STK17B, STK35, STN1, STOM, STRADA, STRN4, STT3B, STXBP5, SUCLG2, SUPT16H, SUPT20H, SUPT5H, SYN3, SYNM, TACC1, TACC2, TACR1, TADA1, TAF3, TAGLN2, TARS1, TBL1XR1, TCAIM, TCEA2, TCF12, TCOF1, TCP1, TEAD1, TESMIN, TFCP2, TFE3, TFRC, TGFB2, TGFBR2, TGIF2, THAP4, THAP5, THUMPD1, TIGD7, TIMM44, TIRAP, TLN1, TMA7, TMED1, TMED9, TMEM131, TMEM161A, TMEM165, TMEM18, TMEM248, TMEM259, TMEM265, TMEM33, TMEM65, TMEM67, TMOD3, TMPO, TMTC2, TNFAIP1, TNFRSF12A, TNIP1, TNKS2, TNS1, TOB1, TOMM6, TOMM70, TOP2A, TP53BP2, TPM2, TPM3, TPM4, TRA2B, TRAPPC9, TRIB2, TRIM14, TRIM44, TRIO, TRIOBP, TRIR, TSC1, TSHZ1, TSPYL4, TTC21B, TTC28, TTC9C, TTL, TTYH3, TUBA1A, TUBA1B, TUBA1C, TUBD1, TUBG2, TUBGCP6, TULP4, TXNDC15, TXNL4A, UBA1, UBALD2, UBASH3B, UBE2D2, UBE2E1, UBE2R2, UBE4B, UBN2, UBQLN1, UBR1, UBR4, UNC5CL, UPF2, UQCRH, URM1, USF3, USP31, USP37, USPL1, UTP18, VAMP1, VAPB, VASH2, VEGFB, VHL, VIL1, VPS13C, VPS29, VPS39, VPS9D1, WASF1, WASF2, WASF3, WASHC2A, WASHC2C, WDCP, WDFY3, WDR45B, WDR83, WIPF2, WNK1, WWC2, XBP1, XIAP, XPOT, XRCC5, YAP1, YBX1, YBX3, YDJC, YLPM1, YOD1, YWHAG, YWHAZ, YY1, ZBED8, ZBTB25, ZBTB33, ZBTB37, ZBTB40, ZBTB7B, ZC3H13, ZC3H7B, ZCCHC2, ZDHHC12, ZFAND3, ZFC3H1, ZFP36L1, ZFP41, ZFP90, ZFR, ZFYVE27, ZIM2, ZKSCAN2, ZMAT2, ZMPSTE24, ZMYM4, ZNF101, ZNF106, ZNF142, ZNF169, ZNF17, ZNF217, ZNF292, ZNF345, ZNF484, ZNF512B, ZNF597, ZNF614, ZNF638, ZNF653, ZNF664, ZNF710, ZNF714, ZNF761, ZNF768, ZNF771, ZNF782, ZNF800, ZNF836, ZNFX1, ZNG1B, ZNHIT6, ZSCAN9, ZSWIM5, ZXDC

Column: DataSheet2.XLSX-QKI6-QKI6
Genes (1364): A1CF, AARS1, ABCA1, ABHD14A, ABI1, ABL2, ACADSB, ACADVL, ACAT2, ACIN1, ACLY, ACP1, ACSL3, ACTR2, ACTR3, ACVR2A, ACVR2B, ADAM17, ADAR, ADM2, ADORA2A, ADRM1, AFF4, AFMID, AGFG1, AGO2, AGPAT3, AGRN, AHNAK, AHRR, AIMP2, AJUBA, AK2, AK4, AKAP1, AKAP12, AKAP8, AKIRIN1, AKR1C2, AKR1D1, AKT1S1, ALDH1L2, ALDH3A2, ALDOA, ALKBH5, ALMS1, AMZ1, AMZ2, ANKFY1, ANKH, ANKRD11, ANKRD13B, ANO6, ANP32A, ANP32B, ANXA11, ANXA2, ANXA5, AP1G1, AP1S3, AP2A1, AP2B1, AP3B1, AP3D1, APEX1, APOA1, APP, AQP3, ARF1, ARF3, ARF4, ARF6, ARFGEF1, ARGLU1, ARHGAP32, ARHGEF1, ARID1A, ARIH2, ARL1, ARL6IP4, ARMH1, ARPC1A, ARPC2, ARPIN, ARPP19, ARSA, ARSB, ARSD, ASCC3, ASH1L, ASIC1, ASPH, ATAD3A, ATAD3B, ATF4, ATF7, ATF7IP2, ATG7, ATG9A, ATP11A, ATP11B, ATP13A1, ATP13A3, ATP1B1, ATP2A2, ATP5F1A, ATP5F1B, ATP5F1C, ATP5F1D, ATP6AP1, ATP6V0C, ATP6V1G1, ATP7B, AURKAIP1, AXL, B3GALT6, B4GALT1, B4GALT2, BAG1, BAIAP2, BANF1, BAZ2A, BBIP1, BCCIP, BCL2L2-PABPN1, BCL9L, BCLAF1, BEND3, BHLHE40, BICD2, BICDL2, BIRC6, BOD1L1, BOK, BOLA2, BOP1, BPNT2, BPTF, BRD3OS, BRD7, BRPF3, BRWD1, BSG, BTRC, BZW1, C12orf43, C12orf75, C15orf40, C19orf12, C1QTNF2, C1QTNF9, C1orf198, C1orf50, C2orf72, C3, C3orf22, CACTIN, CALD1, CALM1, CALR, CALU, CAMTA1, CAND1, CAP1, CAPN1, CAPRIN1, CAPZB, CARMIL1, CASC3, CASKIN1, CASKIN2, CASP6, CASP7, CAVIN1, CAVIN2, CBS, CBX1, CBX5, CBX8, CCDC34, CCDC47, CCDC66, CCDC85C, CCDC90B, CCNB1IP1, CCNI2, CCNL2, CCT3, CCT5, CCT6A, CD164, CD68, CD9, CDADC1, CDC123, CDC42, CDC42EP1, CDC42EP4, CDC42SE1, CDCA5, CDK11A, CDK11B, CDK12, CDK13, CDK19, CDKN1B, CDKN2C, CDR2L, CEACAM1, CEBPG, CELF1, CELSR2, CEP170B, CEP250, CEP70, CFL1, CGREF1, CGRRF1, CHCHD3, CHD1L, CHD3, CHD4, CHD9, CHLSN, CHMP3, CHST12, CHTOP, CIAO2A, CIC, CKB, CKS1B, CLCC1, CLCN3, CLNS1A, CLTB, CNN2, CNNM2, CNOT12, CNOT7, COBL, COL27A1, COMT, COPA, COPE, COPZ1, COQ2, CORO1C, CORO2B, COX10, COX15, COX20, COX5B, COX6A1, COX7C, CPD, CPN2, CPSF6, CREBBP, CREBRF, CREBZF, CRIP1, CRLF3, CS, CSDE1, CSF3R, CSNK1G2, CTBP1, CTDNEP1, CTDSPL, CTNNA1, CTNNB1, CTTN, CUX1, CXCL8, CXXC1, CXXC5, CYB561, CYB5D1, CYB5R3, CYP2E1, CYP3A7, CYTH2, DAG1, DAP3, DAPK3, DARS2, DAZAP1, DAZAP2, DBI, DBN1, DCAF16, DCP1A, DCTN1, DCUN1D3, DDIT4, DDX11, DDX21, DDX3Y, DDX42, DEGS1, DESI1, DHCR24, DIAPH1, DIDO1, DKC1, DNAH17, DNAJB1, DNAJC5, DNHD1, DNMT3B, DOK4, DOT1L, DPY19L4, DROSHA, DSE, DSP, DSTN, DTNA, DUSP3, DVL1, DVL3, DYNC1I2, DZIP1, ECHDC1, ECI1, EDEM3, EEF1A1, EEF1AKMT2, EEF1E1, EEF2, EFHD2, EFR3A, EI24, EIF1, EIF1B, EIF2S2, EIF3A, EIF4A1, EIF4B, EIF4G1, EIF4G2, EIF4G3, EIF4H, EIF5A, EIF5A2, ELF2, ELF3, ELK4, ELL2, EMC7, EMP2, ENAH, ENDOG, ENY2, EPAS1, EPB41L2, EPDR1, EPN1, ERAL1, ERBB3, ERCC1, ERCC2, ERF, ERG28, ERH, ERLIN2, ERO1A, ERP29, ERV3-1, ETAA1, ETFA, ETFB, ETFDH, ETV5, EVPL, EWSR1, EXOC5, EZR, F2R, FADS1, FAF2, FAM117B, FAM120A, FAM168B, FAM177A1, FAM20B, FAM216A, FAM32A, FARP1, FARSA, FARSB, FASN, FBLIM1, FBLN1, FBRS, FBXL3, FGFR3, FIGN, FKBP14, FKBP1A, FLNA, FLNB, FLVCR2, FLYWCH2, FN1, FNBP1, FNBP1L, FNDC3B, FOXK1, FOXK2, FOXM1, FOXN2, FOXN3, FOXO3, FOXP1, FPGS, FSCN1, FSTL3, FTH1, FTL, FTSJ3, FUS, FXR2, FYB2, G3BP1, GAB1, GADD45B, GALNT10, GALNT2, GAPDH, GBP2, GCLC, GDAP2, GDE1, GFER, GFPT1, GGCX, GIGYF2, GLUD1, GMEB2, GNA13, GNAI2, GNAS, GNB1, GNE, GNG7, GNL3, GNPTG, GOLGA5, GOLGA7, GOLGA8A, GOLGA8B, GOLM1, GOLPH3, GPATCH2L, GPATCH8, GPN1, GPR107, GPR155, GPS1, GPT2, GPX1, GRAMD1A, GRAMD2B, GRB2, GRHL3, GRIN2C, GRN, GRTP1, GSE1, GSK3B, GSN, GTF2IRD1, GYS1, H1-10, H2AZ2, H2BC18, H3-3B, HABP4, HADHA, HAX1, HBA2, HCFC1R1, HDAC1, HDDC2, HECTD1, HEPACAM, HERPUD2, HGS, HIBADH, HIPK1, HIPK2, HMBS, HMG20B, HMGA1, HMGB1, HMGB2, HMOX1, HNRNPA0, HNRNPA1, HNRNPAB, HNRNPC, HNRNPDL, HNRNPH3, HNRNPK, HNRNPU, HNRNPUL1, HNRNPUL2, HOOK2, HP1BP3, HS3ST3B1, HSD17B4, HSP90AA1, HSP90AB1, HSP90B1, HSPA5, HSPA9, HSPB1, HSPBP1, HSPD1, HSPE1, HTT, IDE, IDI1, IGF1R, IGF2, IGF2BP2, IL1R1, IL6R, IL6ST, ILF2, ILRUN, INCENP, INF2, INS-IGF2, IPO5, IPO9, IRF2BPL, IST1, ITGA2, ITGB1BP1, ITM2B, ITM2C, ITPR2, ITPRID2, ITPRIPL2, JAG1, JMJD1C, JMJD6, JOSD1, JPH4, JUND, KATNAL1, KAZN, KBTBD2, KCTD15, KCTD20, KDM2A, KDM4B, KDM6B, KDM7A, KHDRBS1, KIAA0930, KIAA1549, KIF13A, KIF1C, KIF3C, KIFC3, KLC1, KLF16, KLF4, KLHDC10, KLRC3, KMT2D, KMT5C, KPNA2, KPNA3, KPNA4, KPNB1, KRT10, KRT18, KRT8, LAMA5, LANCL1, LARP4B, LASP1, LATS1, LATS2, LDHA, LDLR, LETM1, LGALS3, LGALS3BP, LGR4, LHFPL2, LIFR, LIN28B, LIPC, LITAF, LMNA, LMO4, LNPEP, LNX2, LPGAT1, LPIN2, LPP, LRBA, LRFN4, LRIG2, LRP10, LRP11, LRP3, LRRC61, LRRC75A, LRRC8A, LSM14B, LSR, LTAP1, LTBP3, LTBR, LUC7L, LUC7L3, LZTS3, MAFA, MAML2, MANEA, MAP2K3, MAP3K11, MAP4, MAPK6, MARCKSL1, MAST2, MAVS, MBD5, MBNL1, MBNL3, MCCC2, MCM3AP, MCM4, MCMBP, MCU, MCUR1, MDM2, MED12, MED13L, MEF2A, METAP2, MFN2, MFSD11, MGAT1, MGAT5, MICAL3, MICU2, MIDEAS, MIEN1, MINPP1, MISO1, MKI67, MKNK2, MLF2, MOCS1, MOCS2, MORF4L2, MPDU1, MPRIP, MPZL2, MRFAP1, MRFAP1L1, MRPL19, MRPL37, MRPL43, MRPL44, MRPL53, MRPS26, MRTFB, MRTO4, MSI1, MSI2, MT1E, MT2A, MTA1, MTCH1, MTCL2, MTG1, MTHFD1L, MTHFD2, MTMR2, MTRF1L, MTSS2, MXD4, MYADM, MYBL2, MYC, MYH14, MYH9, MYL12A, MYLK, MYO1B, MYO9B, MZT2B, NAA60, NAB2, NACA, NACA2, NACC2, NADK, NAP1L1, NASP, NBPF8, NCAPG2, NCKAP5L, NCMAP, NCOA4, NCOR2, NCR3LG1, NDFIP2, NDRG1, NDRG3, NDST1, NDUFA1, NDUFA2, NDUFAF3, NDUFB11, NDUFB8, NELFA, NELFB, NFAT5, NFATC2IP, NFE2L1, NFE2L2, NFIX, NGRN, NHERF1, NHERF2, NHSL1, NIBAN2, NIP7, NIPA2, NME4, NMT2, NOC2L, NOL12, NOL7, NOLC1, NONO, NOP14, NOP56, NPC1, NPM1, NPTN, NQO1, NR1H2, NR1H4, NR2F1, NR2F6, NR5A2, NR6A1, NRAS, NSMF, NSUN2, NT5E, NUAK1, NUCB1, NUCLEOLIN, NUDC, NUDT19, NUDT4B, NUFIP2, NUMA1, NUMB, NUP214, NUP98, NUSAP1, NYAP1, OAZ1, OBSL1, OCLN, ODR4, OGFR, OGT, ONECUT2, OPTN, ORC6, OSTC, OTUD4, OTUD5, OTUD7B, OXSR1, P4HB, PA2G4, PABPC1, PABPC1L, PAK2, PAPOLA, PAQR4, PARD3, PARP1, PATL1, PAX8, PAXIP1, PBXIP1, PCBD2, PCBP1, PCBP2, PCLAF, PCMT1, PCNA, PCSK9, PCYOX1, PDAP1, PDCL, PDE12, PDE8A, PDIA3, PEAK3, PEBP1, PECAM1, PEG10, PES1, PEX10, PFKFB3, PFN2, PGAM1, PGD, PGPEP1, PHACTR4, PHB2, PHETA1, PHF10, PHF2, PHF5A, PHGDH, PHLDA3, PHLDB1, PHPT1, PIEZO1, PIM3, PINK1, PKD1, PKD2, PKM, PKP4, PLEC, PLEKHA2, PLEKHB2, PLEKHM3, PLGRKT, PLK5, PLLP, PMP22, PNKD, PNPLA2, PNPLA6, PNPO, POGK, POLA1, POLE3, POLH, POLR1G, PON2, POU2F1, PPARA, PPARD, PPIF, PPM1B, PPM1D, PPM1H, PPP1R12C, PPP1R13B, PPP1R14B, PPP1R15B, PPP2CB, PPP3CA, PPP6R2, PRC1, PRDM2, PRDX5, PRDX6, PREX1, PRKACA, PRKAR2A, PRKCA, PRKCSH, PRR11, PRR14L, PRRC2C, PRUNE1, PRX, PSAP, PSAT1, PSMA7, PSMB2, PTBP1, PTGES2, PTMA, PTMS, PTP4A1, PTPN1, PTPN11, PTPN12, PTPN18, PTPRA, PTPRF, PTPRM, PTTG1IP, PUDP, PUM2, PUS1, PUS10, PXDC1, PXK, PYCARD, PYCR2, QSER1, QSOX2, RAB10, RAB18, RAB1B, RAB2A, RAB3B, RAB4A, RAB5A, RAB5C, RAB5IF, RAC1, RAI14, RALA, RALGAPB, RALGPS1, RANBP1, RANGAP1, RAP2A, RAP2B, RAPGEF1, RAPGEF2, RAPH1, RASA1, RBBP9, RBL2, RBM25, RBM3, RBM33, RBM39, RBM4, RCC1, RDX, RECK, REL, RELL1, RELN, REPIN1, REST, RETREG2, REXO1, RFWD3, RFX7, RHNO1, RHOB, RHOBTB2, RIMKLA, RIPOR1, RNASE4, RNASEH1, RNF139, RNF144A, RNF167, RNF213, RNF216, RNF220, RNF26, RNF40, RNF44, RNPS1, ROBO1, ROMO1, RORA, RPAP1, RPL10, RPL13A, RPL14, RPL15, RPL18, RPL19, RPL27A, RPL28, RPL3, RPL36A, RPL4, RPL7, RPLP1, RPN2, RPS12, RPS15, RPS19, RPS19BP1, RPS24, RPS3, RPS4X, RPS6KA3, RPS8, RPSA, RPSA2, RRAGA, RRAGC, RRM1, RRM2, RSL1D1, RSL24D1, RTN3, RTRAF, RUFY3, RUSC1, RXRA, S100A1, S100A11, SACS, SAMD1, SAMD4B, SAMD8, SAP130, SBF1, SBF2, SBNO1, SCARB2, SCCPDH, SCD, SCO1, SDC2, SEC14L1, SEC22C, SEC61A1, SEC63, SELENOK, SEMA4A, SEMA6A, SEMA6B, SEMA7A, SEPTIN11, SEPTIN2, SEPTIN9, SERBP1, SET, SETD1A, SETD5, SFN, SFPQ, SFXN1, SFXN5, SH2D5, SH3BGRL3, SH3PXD2A, SIN3A, SIRPA, SIRT7, SKI, SKP2, SLC12A6, SLC16A3, SLC1A5, SLC23A2, SLC25A28, SLC25A36, SLC25A39, SLC25A46, SLC25A5, SLC2A4RG, SLC30A9, SLC31A1, SLC35D1, SLC36A4, SLC38A1, SLC38A2, SLC3A2, SLC49A4, SLC6A12, SLC7A5, SLC7A6, SMARCE1, SMG1, SMG5, SMIM12, SMIM14, SMOC1, SNAPC1, SNN, SNRK, SNTB1, SNU13, SNW1, SNX1, SNX27, SNX3, SNX5, SOCS1, SOCS5, SORT1, SOWAHC, SOX12, SP2, SPAG9, SPARC, SPAST, SPATA13, SPATA18, SPATS2L, SPECC1L, SPEN, SPMIP3, SPON2, SPRED2, SPTAN1, SPTBN1, SPTBN2, SPTLC2, SRCAP, SREK1, SRP9, SRPK1, SRRM2, SRRT, SRSF2, SRSF3, SRSF4, SSR1, SSU72, ST7, STAG2, STARD7, STAT3, STC2, STEAP2, STK39, STMN1, STOM, STPG4, STRADB, STRN, STRN4, STT3B, STX10, STX12, STX17, STX3, STXBP5, STYX, SUMO3, SUN2, SUPT5H, SUSD6, SYN3, SYNJ2BP, SYT7, TACC1, TAF6, TAGLN2, TANC1, TARS1, TBC1D16, TBC1D24, TBC1D2B, TBC1D4, TBL1XR1, TBX15, TCP1, TCTA, TEAD1, TEN1, TESK1, TET1, TFDP2, TFRC, TGFBRAP1, TGOLN2, THAP5, THRAP3, THRB, THTPA, TIAL1, TIMM44, TKFC, TLE4, TLN1, TMA7, TMBIM6, TMCC1, TMED1, TMED9, TMEM181, TMEM248, TMEM259, TMEM33, TMEM41A, TMEM9, TMF1, TMSB10, TMTC3, TMUB1, TNFAIP1, TNFAIP3, TNFRSF12A, TNFRSF21, TNIP1, TNS1, TOLLIP, TOMM34, TOP2A, TOPBP1, TOR1AIP2, TOR4A, TOX3, TP53, TPD52L2, TPI1, TPM3, TPM4, TRA2B, TRAF7, TRAM1, TRIM14, TRIM25, TRIM28, TRIM38, TRIM4, TRIM41, TRIM44, TRIM52, TRIO, TRIR, TRMT112, TRMT1L, TRNP1, TRPC4AP, TSC22D4, TSPAN14, TSPAN3, TSPYL4, TSTD2, TTC21A, TTL, TTN, TTYH3, TUBA1A, TUBA1B, TUBA1C, TUBB4B, TUFT1, TXNRD1, TYMS, TYRO3, UBA1, UBAC1, UBASH3B, UBE2D2, UBE2E1, UBE2H, UBE2O, UBE2R2, UBE2S, UBE2V2, UBL4A, UBQLN1, UBR1, UBR4, UBXN4, UCK1, UCK2, UGCG, UHRF1, UNKL, UPRT, UQCRH, UQCRHL, USP1, USP10, USP24, USP33, USP40, USP6, USP9Y, UTP18, VAMP2, VAMP8, VAPB, VEGFB, VHL, VPS13A, VPS4A, VPS51, VPS54, VPS8, VWA1, WAC, WAPL, WASF1, WASF2, WASHC2A, WASHC2C, WDFY3, WDR1, WDR27, WDR45B, WDR59, WDR82, WDR89, WIPF2, WIPI2, WSB2, XBP1, XIAP, XPOT, XRCC5, XRCC6, YAP1, YBX1, YBX3, YDJC, YES1, YKT6, YWHAG, YWHAZ, YY1, ZBED6, ZBTB26, ZBTB44, ZBTB6, ZC3H14, ZC3HAV1L, ZDHHC12, ZEB1, ZFC3H1, ZFHX3, ZFP36L1, ZFP36L2, ZFP41, ZFP64, ZFR, ZFTA, ZFYVE16, ZIM2, ZMAT2, ZMYND8, ZNF195, ZNF213, ZNF274, ZNF280D, ZNF362, ZNF430, ZNF558, ZNF570, ZNF585A, ZNF609, ZNF652, ZNF664, ZNF678, ZNF69, ZNF738, ZNF74, ZNF768, ZNF773, ZNF778, ZNF841, ZNG1B, ZSCAN25, ZSWIM6

Column: DataSheet2.XLSX-QKI7-QKI7
Genes (848): AARS1, AASS, ABAT, ABCF2, ABHD14B, ACIN1, ACOT2, ACP1, ACSBG1, ACSS3, ACTR3, ACVR2B, ADAR, ADGRA3, AFDN, AFG2A, AGA, AGAP4, AGGF1, AGPAT3, AGRN, AHNAK, AHRR, AIG1, AK4, AKAP8, AKIRIN1, ALDH1B1, ALDH3A2, ANAPC5, ANKHD1, ANKRD11, ANKRD28, ANKRD36C, ANKRD40, ANKZF1, ANP32A, ANP32B, ANXA11, ANXA2, ANXA5, AP1S3, AP3B1, AP3D1, APOB, APP, AQP3, ARF1, ARF6, ARGLU1, ARHGAP12, ARHGEF7, ARID1A, ARID1B, ARL1, ARL2BP, ARL6IP4, ARL8A, ARMH1, ARPC2, ARPC3, ARPP19, ASAP1, ASH1L, ASPH, ASXL2, ATAD2, ATAD5, ATF4, ATOSA, ATP1B1, ATP2A2, ATP6V1C1, ATP6V1G1, ATP7B, AXIN2, B4GALT4, BAG4, BCCIP, BCL2L1, BCL6, BCLAF1, BEX3, BICD2, BMPR2, BOD1L1, BPTF, BRD3OS, BRD7, BRPF3, BRWD3, BSDC1, BTAF1, BTBD1, BZW1, C11orf58, C15orf40, C1orf52, C2CD2, C9orf152, CAB39, CALR, CALU, CAMSAP2, CAMTA1, CAP1, CAP2, CAPRIN1, CAPZA1, CAPZB, CASKIN2, CBL, CBS, CBX1, CCDC180, CCDC34, CCDC47, CCDC69, CCNI, CCNL2, CCP110, CCPG1, CCSER2, CCT7, CDC123, CDC50A, CDK17, CDKN1B, CDKN2C, CEMIP2, CEP164, CEP76, CFAP20DC, CFAP97, CFDP1, CFL1, CHD1L, CHD2, CHD3, CHD7, CHMP4B, CHMP5, CHTOP, CILK1, CKAP2, CLASRP, CLDN12, CLEC2D, CLIC4, CLIP1, CLIP2, CLIP3, CLK1, CLNS1A, CLSPN, CLTA, CMBL, CMTM4, CNKSR3, COBLL1, COMT, COPA, COPB2, CORO1C, COX15, CP, CPEB4, CPNE3, CPSF2, CPSF6, CPSF7, CRTAP, CRYZ, CSDE1, CSNK2A1, CSRP2, CTBP2, CTNNA1, CTTN, CUX1, CWC22, CXCL16, CXXC1, CYB5B, DAZAP1, DBI, DBN1, DBNDD1, DBT, DCLRE1C, DDAH1, DDHD2, DDX23, DDX27, DDX42, DDX46, DDX5, DENND5A, DESI1, DHRS2, DIAPH1, DIXDC1, DKC1, DMWD, DNAJA1, DNAJA2, DNAJC21, DNAJC24, DNAJC3, DNM1L, DNMT1, DOCK5, DSE, DSP, DST, DSTN, DVL1, DVL3, DYNC1H1, DYNC1I2, DYNLT3, EARS2, EBNA1BP2, ECPAS, EEF1A1, EEF1E1, EEF2, EFCAB14, EIF2A, EIF2S2, EIF3A, EIF4A1, EIF4B, EIF4ENIF1, EIF4G1, EIF4G3, EIF4H, EIF5B, ELF2, EML4, EML6, ENAH, ENO3, ENOPH1, ENTR1, EPB41L2, EPC1, EPPK1, EPS15, EPS8, ERC1, ERH, ERP29, EZH1, EZR, FAF1, FAF2, FAM117B, FAM120A, FAM120C, FAM168B, FAM169A, FAM32A, FAM8A1, FANCA, FARP1, FAT1, FBXW7, FGA, FIRRM, FKBP1A, FKTN, FN1, FNBP1, FNBP1L, FNDC3B, FOS, FOXN2, FOXO3B, FOXRED2, FREM1, FRY, FSCN1, FTL, FTO, FTSJ3, FZD5, G3BP2, GANC, GATAD2A, GATD1, GCNT7, GFPT1, GGCX, GLTP, GNAI2, GNAS, GNB1, GNL2, GNL3, GNS, GOLGA4, GOLGB1, GPT2, GRB2, H2AX, HADHA, HAX1, HDAC1, HIBADH, HIPK2, HIPK3, HIVEP2, HMGA2, HMGB1, HMGB2, HMGN2, HNMT, HNRNPA0, HNRNPA1, HNRNPA1L2, HNRNPAB, HNRNPC, HNRNPDL, HNRNPF, HNRNPH3, HNRNPK, HNRNPU, HOOK3, HP1BP3, HS2ST1, HS6ST1, HSP90AA1, HSP90AB1, HSP90B1, HSPA4, HSPA5, HSPA9, HSPD1, HSPE1, HSPE1-MOB4, HTATSF1, HUWE1, IGF1R, IGF2, IGF2BP2, ILF2, ING3, INS-IGF2, INSIG2, IPO5, IPO8, IPO9, ITCH, ITGB1, ITGB1BP1, ITM2B, ITPRIPL2, JMJD1C, JOSD1, JPT2, JUND, KANK1, KANSL3, KAT2A, KDM3B, KDM5B, KHNYN, KIAA1328, KIAA1549, KIDINS220, KIF11, KIF1C, KIF23, KIF5B, KIFC3, KLF3, KLF9, KLHL11, KLHL15, KMT2A, KNSTRN, KPNA2, KPNA6, KPNB1, KRT18, KRT8, L3HYPDH, LCOR, LDHA, LEO1, LETM1, LGALSL, LIMA1, LIN54, LMLN, LMTK2, LRCH1, LUC7L, LUC7L3, LUZP1, LYRM2, MACF1, MAGI1, MAN1A2, MAP1B, MAP1LC3B, MAP3K15, MAP4, MAP4K4, MAPK1, MAT2A, MATR3, MBNL2, MCF2L, MCFD2, MCM4, MCUR1, MDM2, MED11, METTL16, METTL17, METTL3, METTL8, MIB2, MICAL1, MIDEAS, MIMS1, MIPOL1, MIS18BP1, MKI67, MORC2, MORF4L2, MOSPD2, MRFAP1, MRFAP1L1, MRGBP, MRTFB, MSANTD4, MSI2, MT1E, MT2A, MTAP, MTF1, MTSS2, MXRA7, MYH9, MYORG, MYRF, NAA15, NAB1, NACA, NACA2, NACC2, NADK, NAP1L1, NARF, NARS1, NASP, NAV2, NAXD, NBPF12, NBPF14, NCAPD2, NCOA3, NDST1, NDUFAF6, NECAP1, NELFCD, NFAT5, NFATC2IP, NFIA, NGDN, NGRN, NIBAN2, NIP7, NOL7, NOLC1, NONO, NPIPB11, NPM1, NR2F1, NSUN2, NTN4, NUCLEOLIN, NUDC, NUDT4B, NUFIP2, ODR4, OGT, ORC6, OSBPL2, OTUD4, OXSR1, PABPC1, PACS1, PAFAH1B2, PAK2, PALLD, PALM2AKAP2, PAPOLA, PARP12, PBX3, PCBD2, PCGF3, PCLAF, PCM1, PDAP1, PDCL, PDIA6, PDZD8, PEBP1, PEG10, PEG3, PES1, PEX13, PEX26, PGD, PHACTR4, PHF2, PHF5A, PHGDH, PHYKPL, PIEZO2, PLD1, PLEC, PLEKHA4, PNISR, PNPLA8, POGZ, POLD3, POLE3, POLR3GL, POTEE, POTEF, PPARA, PPARGC1A, PPIF, PPIG, PPIP5K1, PPP1R12B, PPP1R14B, PPP2CB, PPP6R3, PRDM10, PRDX6, PRKAR1A, PRKCA, PRKCSH, PRP4K, PRPF40A, PRR11, PRRC2C, PRUNE1, PSAP, PSAT1, PSMA7, PSMB2, PSMC3, PSMD7, PSME3, PTCD3, PTCHD4, PTMA, PTMS, PTP4A1, PTP4A2, PTTG1IP, PUM2, PYCR2, QSER1, QSOX2, RAB11A, RAB14, RAB3B, RAC1, RAD21, RAI14, RALA, RALGAPB, RAP2A, RAPGEF2, RASA2, RASL10B, RBM19, RBM25, RBM39, RBM4, RBM5, RCAN3, RCBTB1, RCC1, RCOR1, RDX, RELN, RERE, RESF1, REV3L, RFC1, RHOB, RNASEH1, RNF167, RNF213, RNF216, RNF26, RNF40, ROBO1, ROCK2, RPL11, RPL18, RPL23A, RPL3, RPL38, RPL4, RPLP1, RPS24, RPS6KA3, RPS8, RPSA, RPSA2, RRAGA, RRAGC, RSL1D1, RSL24D1, RSU1, RTN3, RYK, S100A11, SALL2, SAMD1, SAP30BP, SAP30L, SBF1, SCD, SCRN1, SEC24B, SEC63, SELENOI, SELENOK, SEMA7A, SEPTIN10, SEPTIN2, SEPTIN8, SERBP1, SET, SETD2, SETX, SF3A3, SF3B2, SFPQ, SH3BP4, SH3PXD2A, SIN3A, SKP2, SLC23A2, SLC25A13, SLC38A1, SLC38A2, SLC7A2, SLC7A5, SLMAP, SMAD2, SMAP1, SMARCA2, SMARCC1, SMARCC2, SMARCE1, SMC1A, SMG1, SMOC1, SMURF2, SMYD2, SND1, SNN, SNRNP27, SNRPD3, SNX3, SORBS2, SORT1, SOWAHC, SP2, SP3, SPAG9, SPATS2L, SPECC1L, SPRED2, SPTAN1, SPTBN1, SRCAP, SREK1, SRGAP2B, SRRM2, SRSF1, SRSF11, SRSF2, SRSF3, SRSF4, SRSF6, SRSF7, SSH2, SSRP1, ST13, ST3GAL2, ST6GAL1, STAG1, STARD13, STAT6, STC2, STMN1, STOM, STRN4, STX6, SUPT16H, SUPT5H, SUPT6H, SYAP1, SYNCRIP, SYNE1, TAB2, TACC1, TAF1, TAOK1, TAOK3, TAPT1, TARS1, TAS2R5, TASOR, TASOR2, TBL1X, TCEAL9, TCEANC2, TCP1, TFB1M, TGFBR3, THOC3, THOC5, THRAP3, TIMM23, TLK2, TLN1, TMA7, TMEM170A, TMEM170B, TMEM183A, TMEM184C, TMEM248, TMEM33, TMSB10, TMT1A, TNIP1, TNKS2, TOMM20, TPI1, TPM2, TPM3, TPM4, TPR, TPX2, TRA2B, TRAK1, TRAM1, TRAPPC6B, TRIM44, TRIR, TRUB1, TSC1, TTL, TTYH3, TUBA1A, TUBA1B, TUBA1C, TULP4, TXLNA, TXNRD1, TYW1B, U2SURP, UBALD2, UBC, UBE2E1, UBE2H, UBE2V2, UBN1, UBN2, UBQLN1, UBR4, UBR5, UBXN2A, UNC13B, UPF2, UPF3A, UQCRHL, USF3, USP14, USP33, USP8, UTRN, VAPB, VEGFA, VEZF1, VHL, WASF2, WASHC2A, WASHC2C, WDFY3, WDR26, WDR45B, XBP1, XIAP, XPOT, XRCC5, XRCC6, YAP1, YARS1, YBX1, YBX3, YIPF6, YWHAZ, ZBED4, ZBTB43, ZC3H11A, ZC3H4, ZC3H7A, ZCCHC24, ZCRB1, ZFAND3, ZFC3H1, ZFHX3, ZFR, ZKSCAN1, ZMAT2, ZNF107, ZNF138, ZNF260, ZNF264, ZNF266, ZNF273, ZNF292, ZNF331, ZNF33A, ZNF391, ZNF518A, ZNF638, ZNF664, ZNF703, ZNF714, ZNF805, ZNF91, ZNHIT6
